Source: Rummagene, which extracts columns of genes from supplementary tables. Genes are given as human symbols even where the study used another organism, and not in the table's order.

Genes (5): GAPDH, COL1A1, COL1A2, COL3A1, ACTB
Column: gcts50-263.nxml--Unnamed_0
Caption: collagen alpha1 (COL1A1), type I collagen alpha2 (COL1A2), and type III collagen alpha1 (COL3A1) (**Table 1**)  Primers specific for β actin (ACTB), β1 integrin (ITGB), type-I collagen alpha1 (COL1A1), type-I collagen alpha2 (COL1A2), type-III collagen alpha1 (COL3A1), and GAPDH controlACTBITGBCOL1A1COL1A2COL3A1GAPDH

Paper: PMC2730820
